Paper: PMC4926469
Gene lists read by software from the paper's tables and supplementary files (Rummagene). Names were converted to human gene symbols, whatever the organism studied; row order is not kept.

Column: ijms-17-00936.nxml--Gene_Symbol
Caption: p-value p=10-23. Concerning the network analysis, only 15 genes were DC for all datasets (**Table 5**)  Genes DC at the level of 0.05 in the untreated vs. IFN-β treated comparison in all 3 studieswith CNS DiseasesSPATS2LLAMP3ETV7DNA binding, protein bindingTRIM14USP18ubiquitin-specific protease activity, protein bindingOASLthyroid hormone receptor bindingMOV10OTOFAP-2 adaptor complex bindingGBP1Interferon-InducibleXAF1LY6ERSAD2methionine domain containing 2ISG15OAS3ATP binding, synthetase activityDHX58
Genes (15): LAMP3, DHX58, LY6E, ETV7, RSAD2, OAS3, XAF1, TRIM14, OTOF, MOV10, ISG15, GBP1, OASL, SPATS2L, USP18
